Source: Rummagene, which extracts columns of genes from supplementary tables. Genes are given as human symbols even where the study used another organism, and not in the table's order.

Genes (43): FN1, F13A1, PLAU, KLF6, SERPING1, PF4, FGG, F2RL2, ACVRL1, FGF7, F2RL1, FBLN5, THBS1, SERPIND1, CD36, TGFBR2, F8, ENG, ANXA7, NPR1, CPB2, KNG1, PDGFRA, PROZ, THBD, F9, HNF4A, LOX, CD44, GGCX, ITGA5, F2RL3, F5, LPA, ADAM17, IFNG, SMAD3, SERPINA1, HIF1A, GP5, CAV1, TGFB2, F11
Column: 1471-2164-16-S7-S18.nxml--Gene_names
Caption: To verify that the remaining 4**3**  Proteins of MI pathway-associated GOBP terms with cited publicationsSERPINA1ACVRL1ADAM17NPR1LPACAV1CPB2CD36ENGF13A1F11F5F8F9FGGFN1GP5HIF1ASERPING1IFNGITGA5KNG1LOXF2RL1F2RL3PDGFRAPF4PROZSMAD3TGFB2TGFBR2THBDTHBS1PLAUCD44SERPIND1HNF4AANXA7FBLN5FGF7KLF6F2RL2GGCX

Paper: PMC4474415
